Paper: PMC11718956
Source: Rummagene, which extracts columns of genes from supplementary tables. Genes are given as human symbols even where the study used another organism, and not in the table's order.

Column: animals-15-00115.nxml-Table_1-Target_Genes
Genes (5): CLOCK CRY1 CRY2 PER1 PER2
